Paper: PMC2775753
Source: Rummagene, which extracts columns of genes from supplementary tables. Genes are given as human symbols even where the study used another organism, and not in the table's order.

Column: 1471-2164-10-491.nxml--Unnamed_12
Caption: oligonucleotide design software according to the given guidelines. Primer pairs were designed from the **3**  Primer sequencesaACACAGGCTCGAGACTATATCCCTGTGCATCGCTCGTGACCGCTCTGGCTGGAGTGTAAATCCGCAAATATGAGAAGCGGTGCGGAAGGCGCCGGGAGTCGTATTTCAACGCTACGGCTT
Genes (21): GGT1, GLS, GCA, GGCT, AGA, ATM, CGA, FLVCR2, SFXN1, GCG, UGT8, SERPINA1, GUCY2C, QPCT, DOCK11, PCYT1A, AGT, CAT, GAA, TAT, TBX1
